Paper: PMC9234276
Gene lists read by software from the paper's tables and supplementary files (Rummagene). Names were converted to human gene symbols, whatever the organism studied; row order is not kept.

Column: Table5.XLSX-Sayfa1-TARGET
Caption: Click here for additional data file
Genes (7): CDK2 DHX9 ICAM1 JUN LRRK2 LYN SMAD3
